Gene lists read by software from the paper's tables and supplementary files (Rummagene). Names were converted to human gene symbols, whatever the organism studied; row order is not kept.

Genes (1908): AAK1 AASDHPPT ABCC5 ABCC6 ABCD2 ABCD3 ABHD1 ABHD2 ABLIM1 ABRA ABTB2 ACAA2 ACACB ACAD8 ACADM ACAT1 ACE2 ACKR2 ACO2 ACOT11 ACOT13 ACOT2 ACOX1 ACSL3 ACSS2 ACTL10 ACTN2 ACTR10 ACTR1A ACYP2 ADAM11 ADAM23 ADCY5 ADCY6 ADCY9 ADGRG3 ADH1B ADHFE1 ADK ADO ADPRHL1 ADRA1A ADRA1D ADRA2C ADRB1 ADRM1 ADSS1 AFG3L2 AGAP2 AGL AGT AHNAK2 AHSA1 AIFM1 AIFM2 AIG1 AIMP2 AK1 AK2 AK4 AKAP1 AKAP19 AKAP6 AKR1B10 AKTIP ALAS1 ALDH1L1 ALDH2 ALDH3A2 ALDH8A1 ALDOA ALDOC ALG14 ALOX5AP ALPK2 AMD1 AMN1 AMY2B ANGPTL5 ANK1 ANK2 ANK3 ANKRD33B ANKRD34A ANKRD39 ANKRD53 ANKRD9 ANKS1B ANO5 ANXA3 AP1S2 AP3S2 AP5M1 APCDD1 APLN APOA1 APOB APOBEC2 APOO AQP11 AQP7 AR ARC ARFGEF3 ARG2 ARHGAP31 ARHGAP5 ARHGEF37 ARK2N ARL8B ARMCX5-GPRASP2 ARPC5L ART3 ARV1 AS3MT ASAH2 ASAH2B ASB1 ASB10 ASB11 ASB15 ASB18 ASB2 ASB5 ASB8 ASCC1 ASF1A ASIC3 ASIP ASPG ASXL3 ATAD1 ATG4D ATG9A ATP11A ATP13A3 ATP1A2 ATP1A3 ATP1B1 ATP5F1C ATP5F1D ATP5IF1 ATP5MC1 ATP5PB ATP5PD ATP5PF ATP5PO ATP6V0E2 ATP6V1C2 ATP6V1D ATP6V1E1 ATP8A1 ATP8B1 ATPAF1 AUH AURKC AZGP1 B3GALNT1 B3GALT2 B4GALNT3 B4GAT1 BAG1 BAG3 BANF1 BATF2 BCAN BCAP29 BCKDHA BCKDHB BCL11A BCL2L13 BCO2 BDH1 BDNF BICD2 BLZF1 BMERB1 BMP7 BMP8A BNIP3 BNIPL BOLA1 BOLA3 BPI BRF2 BSPRY BTBD1 BTBD9 BUD23 BZW2 C10orf71 C11orf21 C11orf98 C12orf60 C14orf180 C17orf75 C19orf33 C19orf38 C19orf47 C1QBP C2CD4C C2orf76 C3orf52 C4orf36 C4orf54 C6 C6orf136 C8orf88 CA14 CA2 CA9 CAAP1 CABLES2 CACNA1C CACNA2D1 CACNA2D3 CACNB2 CACYBP CADM1 CADM4 CALCOCO2 CAMK2A CAMK2B CAMK2N2 CAMTA1 CAND2 CAP2 CAPN10 CASKIN1 CASQ1 CASQ2 CAST CASZ1 CAT CATSPER3 CATSPERG CAV2 CAV3 CAVIN4 CBLB CBX7 CCDC125 CCDC141 CCDC148 CCDC167 CCDC47 CCDC69 CCDC85C CCDC91 CCDC9B CCL7 CCND2 CCT5 CCT7 CD177 CD1C CD274 CD300LB CD46 CD55 CD58 CDA CDC25C CDC37L1 CDCA2 CDH13 CDH2 CDH8 CDIN1 CDIP1 CDK16 CDK18 CDK2AP2 CDKL3 CDKL5 CDKN2D CDS1 CDS2 CELSR1 CENPL CENPV CEP104 CEP128 CEP70 CEP85 CERS6 CES2 CFAP58 CFAP61 CFL2 CFLAR CHADL CHCHD1 CHCHD3 CHDH CHGB CHMP4B CHMP4C CHPF CHPT1 CHRM2 CHRNA5 CHST7 CHST9 CIAO2B CIAPIN1 CIDEB CIMAP3 CISD1 CITED2 CITED4 CKB CKM CKMT2 CLCC1 CLCN3 CLCN4 CLCNKA CLEC4E CLEC4G CLEC5A CLGN CLIC5 CLP1 CLSPN CLTB CLUH CMC2 CMC4 CMSS1 CMTM2 CMYA5 CNBD2 CNGA1 CNKSR1 CNTFR CNTN3 COA6 COBL COG5 COL13A1 COL23A1 COL6A6 COMMD1 COMTD1 COPS3 COPS4 COPS5 COQ10A COQ10B COQ3 COQ8A COQ9 CORIN CORO6 COX10 COX14 COX17 COX20 COX5A COX6A2 COX7A1 COX7A2 COX7B COXFA4L3 CP CPAMD8 CPEB4 CPNE5 CPT1B CPT2 CPTP CRADD CRELD1 CRIPTO CRLS1 CRPPA CRY2 CRYM CS CSDC2 CSRP3 CST6 CTNNA3 CTXND1 CUL4A CWC15 CWC27 CXADR CXCL5 CXCL8 CXCR1 CXCR2 CXXC4 CYB5A CYB5R1 CYC1 CYCS CYFIP2 CYP19A1 CYP1A1 CYP2J2 CYP4B1 CYP4F12 CYP4F3 CYSTM1 DAB1 DAG1 DAND5 DAPK2 DBI DBNDD2 DCLK2 DCTN6 DCUN1D2 DDT DDX1 DDX24 DDX28 DECR1 DEFA3 DEFA4 DENND1B DEPDC1B DERL1 DESI1 DEXI DGAT1 DGKD DGKG DGLUCY DHCR24 DHRS11 DHRS7 DHRS7B DHRS7C DIP2C DIRAS1 DKK1 DKK2 DKK3 DLAT DLD DLK1 DLST DMAC1 DMAC2 DMD DMP1 DMPK DNAAF3 DNAJA3 DNAJA4 DNAJB9 DNAJC19 DNAJC28 DNAJC6 DND1 DNLZ DOCK3 DOCK5 DOK7 DPAGT1 DPF3 DPY19L2 DPYSL4 DRC3 DRC8 DSC2 DSG2 DSP DTD1 DTNA DUSP19 DUSP26 DUSP3 DUSP5 DUSP8 DVL1 DYNC1I1 DYNC1LI1 DYNC2I2 DYNLRB2 EBI3 EBNA1BP2 EBP ECH1 ECHDC3 ECHS1 ECI1 ECI2 ECSIT ECT2L EEF1A2 EEF1E1 EFCAB13 EFL1 EFNA5 EGF EGLN3 EIF1AX EIF1B EIF3CL EIF5B EIPR1 ELAC2 ELOC ELOVL7 EMC3 EMC6 EMC7 ENAM ENDOG ENO2 ENO3 ENPP4 ENTREP1 EPB41 EPHA4 EPHA7 EPM2A EPM2AIP1 EPN2 EPN3 EPS15L1 ERBB2 ERBB4 ERGIC2 ERP44 ERVMER34-1 ESRRA ESRRB ESRRG ETFA ETFDH ETFRF1 ETNPPL ETV1 ETV2 EVI5L EXO1 EXOC6 EXOC6B EXOSC5 EXTL3 EYA4 EZR F5 FABP3 FABP6 FADS1 FADS3 FAM110C FAM124A FAM133A FAM151B FAM162A FAM177A1 FAM184B FAM209B FAM20B FAM222A FARSB FASTKD1 FASTKD2 FASTKD5 FATE1 FBLL1 FBN2 FBXO27 FBXO32 FBXO40 FCGR3B FCN3 FDX1 FEM1A FEM1C FFAR2 FGF1 FGF12 FGF14 FGF18 FGF9 FH FHL2 FHOD3 FICD FILIP1 FITM1 FITM2 FKBP3 FLNC FLT1 FLT3 FMC1 FN3K FOSL1 FOXD2 FRMD3 FRMD5 FRY FSD2 FTCDNL1 FXN FXR2 FXYD1 FYB2 FYCO1 FZD10 FZD6 G0S2 GABARAPL1 GABRA4 GABRR2 GADD45G GADD45GIP1 GALE GALNT16 GALNT8 GAP43 GAREM1 GAS2 GATA4 GATA6 GATB GBA2 GBE1 GCNT2 GCOM1 GCSH GDF7 GFAP GFM1 GFOD1 GHITM GIPR GJA3 GKAP1 GLDN GLIPR1L2 GLO1 GLP1R GLRB GLRX GLRX2 GLRX3 GMNC GMPR GNG7 GNPAT GOLGA4 GOLGA8N GOT1 GOT2 GP6 GPAT3 GPC1 GPD1L GPHRA GPI GPN3 GPR157 GPR22 GPR27 GPR62 GPR63 GPR82 GPT GRAMD1B GREB1L GRHL1 GRIN2A GRIN2C GRIN3A GRIP1 GRPEL1 GSTO1 GTF2A2 GTF2H2C GTF3A GUCA1C GYG1 GYS1 H1-4 H2AC19 H2BC15 H3C6 HACD1 HACL2 HADH HADHA HADHB HAGH HAMP HAND1 HAND2 HAUS3 HAX1 HBB HBD HBEGF HCN2 HCN4 HDAC9 HDHD3 HDHD5 HDIP1 HEBP2 HECTD1 HERC3 HES4 HESX1 HEY2 HFM1 HHATL HIF3A HIGD1A HIPK2 HJV HK1 HLF HMBS HMCES HMGA2 HMGCS2 HMOX2 HOGA1 HOMER1 HOMER2 HOOK1 HOPX HOXA3 HPGD HRC HRH2 HS3ST3B1 HSD17B10 HSD17B12 HSD17B8 HSDL2 HSF1 HSF2 HSPA13 HSPA1A HSPA1B HSPA5 HSPA9 HSPB2 HSPB3 HSPB8 HSPE1 HTR1F HVCN1 HYAL1 HYOU1 IARS1 ICA1 IDH2 IDH3A IDH3B IFI27 IFNLR1 IFRD2 IFT70A IFTAP IGSF11 IGSF22 IGSF3 IGSF9B IL17RB IL1RAPL1 IL22RA1 IL33R ILDR2 IMMT IMPA1 INAFM2 INPP5J INSYN1 IP6K3 IPO13 IPO7 IQCC IQCH IRS1 IRX3 IRX4 IRX5 IRX6 ISCA1 ISM1 ISOC1 ITFG1 ITGA3 ITGA7 ITGA9 ITGB6 ITIH3 ITPK1 ITPRIP IVD JAKMIP3 JPH1 JPH2 JUP KANK1 KAT2B KAT5 KATNAL1 KBTBD12 KBTBD13 KBTBD8 KCNA4 KCNH2 KCNIP2 KCNJ11 KCNJ2 KCNJ3 KCNJ8 KCNK1 KCNMB2 KCNN2 KCNQ1 KCNQ4 KCNRG KCNT1 KCTD9 KDM4D KIAA0232 KIF1B KIF21A KIF22 KIF5C KIFAP3 KIFBP KIFC3 KLC2 KLF15 KLHDC9 KLHL13 KLHL18 KLHL21 KLHL24 KLHL30 KLHL31 KLHL32 KLHL34 KLHL4 KLHL41 KLHL7 KLRF1 KPNA4 KRT19 KY L1CAM LAMTOR5 LANCL3 LAPTM4B LARGE1 LARP6 LCLAT1 LCN10 LCN6 LDB3 LDHD LEAP2 LIAS LIMCH1 LIN7B LINGO4 LIPE LMAN2 LMBRD1 LMBRD2 LMO7 LMOD2 LMOD3 LMTK2 LNX1 LOC102723475 LONP1 LONP2 LOXL4 LPAR5 LPCAT4 LPL LRATD1 LRFN1 LRIG1 LRP12 LRP8 LRPPRC LRRC10 LRRC10B LRRC2 LRRC20 LRRC34 LRRC38 LRRC39 LRRC4 LRRC73 LRRFIP2 LRRN3 LSM4 LSMEM1 LSMEM2 LTB4R2 LTBP1 LYNX1 LYPLA1 LYPLAL1 LYRM1 MACROD1 MACROD2 MAEL MAGEF1 MAGT1 MAIP1 MAL MALSU1 MAMDC2 MAMDC4 MAN2A2 MANF MAOA MAOB MAP2K1 MAP2K3 MAP3K20 MAP7D1 MAPK4 MAPK9 MAPKAP1 MAPKAPK2 MAPKAPK3 MAPT MARK1 MARK3 MARVELD2 MASP1 MAST4 MCCC2 MCEMP1 MCHR1 MCRIP2 MCUR1 MDH1 MDH2 MED9 MEF2A MEF2D MEIS1 MEIS2 MEOX1 MESP1 MET METTL18 METTL5 MFN1 MFN2 MFSD11 MGAM MGAT4C MGAT5 MGST2 MGST3 MICAL2 MICAL3 MICOS10 MICOS13 MICU2 MIEF2 MIPEP MISO1 MISP3 MITF MLEC MLF1 MLIP MLLT11 MLPH MLYCD MMP1 MMP15 MMUT MOAP1 MOB4 MOG MPC1 MPC2 MPO MPP2 MPP3 MRAS MROH7 MROH8 MRRF MRS2 MS4A2 MS4A3 MSI1 MSI2 MSMO1 MSRB2 MT1F MT1G MTA1 MTFMT MTFP1 MTFR1 MTFR1L MTHFD2L MTHFS MTIF3 MTLN MTOR MTRR MTUS2 MTX2 MUSTN1 MYADML2 MYBPC1 MYBPC3 MYEF2 MYH14 MYH7B MYLK3 MYLK4 MYO16 MYO18B MYOC MYOCD MYOM1 MYOM2 MYOM3 MYOT MYOZ2 MYOZ3 MYPN MYRFL MYZAP MZT2A NAA20 NACA2 NAV1 NAV2 NBEA NBPF20 NBPF26 NCAM1 NCAPD3 NCEH1 NCKAP1 NDFIP2 NDNF NDRG4 NDUFA1 NDUFA12 NDUFA5 NDUFA6 NDUFA7 NDUFA8 NDUFA9 NDUFAB1 NDUFAF2 NDUFAF4 NDUFAF5 NDUFB1 NDUFB11 NDUFB3 NDUFB4 NDUFB5 NDUFB6 NDUFB8 NDUFB9 NDUFC1 NDUFC2 NDUFS1 NDUFS2 NDUFS3 NDUFS4 NDUFS7 NDUFS8 NDUFV1 NDUFV2 NDUFV3 NEBL NECAB1 NECAB2 NECTIN1 NEDD4L NEK10 NEK7 NFU1 NGRN NHERF2 NHLRC2 NIBAN1 NIPAL1 NIPSNAP2 NIPSNAP3B NKAPL NKIRAS1 NKX2-5 NLK NMRK2 NNT NOAZFP NOL3 NOL7 NOLC1 NOP10 NOTCH2NLC NPPA NPPC NPTXR NQO1 NQO2 NR0B2 NR1H2 NR3C2 NRAP NRCAM NRG2 NRL NRN1L NRTN NRXN1 NSFL1C NSUN7 NT5DC1 NT5M NTF3 NTN1 NTN4 NTRK3 NUDT22 NUDT4 NUDT4B NUDT7 NUDT8 NUP98 NXPH4 OBSCN OBSL1 OCIAD2 ODR4 OGDH OGDHL OLFML2A OLR1 OPA1 OPA3 OPLAH OR51E2 ORC3 ORC6 ORMDL2 OSBP2 OSBPL1A OSGEPL1 OSTM1 OXCT1 OXCT2 OXSM P2RY2 PA2G4 PACRG PACSIN1 PACSIN3 PADI2 PAK1IP1 PAK6 PALMD PAM16 PANK1 PANX2 PAQR9 PARD6A PARD6B PARM1 PARP1 PATJ PCBD1 PCCB PCDH7 PCDHB14 PCDHGA10 PCDHGA5 PCDHGA6 PCDHGA7 PCDHGA8 PCDHGB6 PCGF5 PCLO PCMT1 PCNT PCOLCE2 PCP4 PCSK1 PDCD10 PDCD5 PDCL3 PDE12 PDE1C PDE3A PDE4D PDE4DIP PDE7A PDE8B PDHA1 PDHB PDHX PDK1 PDK2 PDLIM3 PDLIM5 PDP1 PDXP PEBP4 PERM1 PERP PEX13 PEX3 PEX7 PF4 PFDN1 PFKFB2 PFKM PFKP PGAM2 PGAM5 PGAP4 PGM1 PGM5 PGP PGR PHACTR1 PHACTR3 PHB1 PHOSPHO1 PHYH PI16 PI3 PIGP PIGS PIK3R3 PIMREG PINK1 PIP5K1B PITX3 PKD1 PKIA PKP2 PLA2G12A PLA2G5 PLAAT3 PLCL1 PLCXD2 PLCXD3 PLEKHA5 PLEKHA7 PLIN4 PLIN5 PLP2 PLPBP PLPP3 PLPP7 PLS1 PMAIP1 PNMT PNPLA2 PNPO POF1B POLDIP2 POLQ POLR1F POLR1G POLR2B POLR3G POMGNT1 POMP POMZP3 POP7 POPDC1 POPDC2 POPDC3 POU5F2 PPA2 PPARA PPARGC1A PPARGC1B PPBP PPFIBP1 PPIF PPIL1 PPL PPM1K PPM1L PPP1CB PPP1R11 PPP1R12B PPP1R14A PPP1R14B PPP1R14C PPP1R16A PPP1R1A PPP1R1C PPP1R26 PPP1R3A PPP1R3B PPP1R3C PPP1R3D PPP1R3F PPP1R7 PPP1R9A PPP2CA PPP2R1A PPP2R2C PPP2R3B PPP3CC PPT2 PPTC7 PRADC1 PRDM16 PRDX2 PRDX3 PRG4 PRKAA2 PRKACA PRKAG2 PRKRA PROB1 PROX1 PRTN3 PSMA2 PSMA3 PSMA6 PSMA7 PSMB6 PSMC1 PSMC2 PSMD1 PSMD11 PSMD12 PSMD14 PSMD2 PSMD6 PSMD7 PSMD8 PSTK PTDSS1 PTGDS PTGES2 PTGES3L PTGR2 PTGR3 PTP4A3 PTPN3 PTPRS PUDP PUS7 PVR PWWP3B PXDNL PYCR2 PYGM PZP QPCTL QRFPR RAB11FIP4 RAB21 RAB33A RAB3A RAD23A RAD51 RAD51AP1 RADX RAF1 RAI2 RAMP1 RANBP6 RANGAP1 RAP1GAP RAP1GAP2 RASL10B RBBP7 RBFOX1 RBM20 RBM24 RBM38 RBP7 RBPMS2 RCAN2 RCOR2 RD3L RDH5 REEP1 REEP5 REP15 RERGL RETREG1 RETSAT REXO5 RFC3 RFC5 RGL4 RGS6 RGS9BP RHEBL1 RHEX RHOBTB2 RHOF RHOQ RHPN2 RIC3 RIIAD1 RILP RILPL1 RIMKLA RMND5B RNASE3 RNF10 RNF103 RNF150 RNF167 RNF208 RNF43 RNGTT ROGDI ROPN1B RORB RPF1 RPRD1A RRAD RRAGD RRAS2 RRP15 RTL3 RTN4R RTN4RL1 RUVBL1 RXRG RXYLT1 RYR2 S100A1 S100A14 S1PR3 SACK1F SAMD10 SAMD12 SAMTOR SAR1B SBDS SBSPON SCAMP3 SCARA5 SCHIP1 SCN1B SCN2A SCN2B SCN5A SCN7A SCUBE1 SCX SDC4 SDF2L1 SDHA SDHAF4 SDHB SDHD SEC11C SEC61G SELENOK SELENOS SEMA3B SEMA3C SEMA3G SEMA5A SEMA5B SERPINB2 SERPIND1 SERPINI1 SETD3 SETD9 SFN SFXN4 SGCA SGCB SGCD SGCG SGPP2 SGSM1 SH3BGR SH3GLB1 SH3RF2 SHC4 SHISA6 SHLD3 SHROOM3 SIK2 SIPA1L2 SIRPB1 SIRPB2 SKIDA1 SLAIN2 SLC12A7 SLC14A1 SLC16A1 SLC16A6 SLC16A7 SLC1A2 SLC1A3 SLC1A4 SLC1A7 SLC20A2 SLC22A3 SLC22A4 SLC22A5 SLC25A10 SLC25A11 SLC25A12 SLC25A30 SLC25A33 SLC25A34 SLC25A42 SLC25A53 SLC26A4 SLC27A6 SLC29A1 SLC29A2 SLC2A1 SLC2A12 SLC2A13 SLC2A4 SLC30A2 SLC30A3 SLC35B1 SLC35F5 SLC38A1 SLC38A3 SLC39A13 SLC39A14 SLC41A1 SLC49A4 SLC4A1 SLC4A3 SLC5A1 SLC60A1 SLC6A17 SLC6A6 SLC6A8 SLC7A1 SLC7A11 SLC7A2 SLC8A1 SLC9A6 SLCO3A1 SLCO4A1 SLCO5A1 SLIRP SLITRK6 SLMAP SLN SLPI SLX9 SMCO1 SMDT1 SMIM10L1 SMIM17 SMIM26 SMPX SMTNL2 SMYD1 SMYD2 SNAPC5 SNAPIN SNRNP27 SNRPN SNTA1 SNURF SORBS1 SORBS2 SORT1 SPAG7 SPCS2 SPCS3 SPDYE16 SPEG SPESP1 SPHKAP SPINK1 SPMIP1 SPP1 SPPL2A SPRY2 SPRYD3 SPRYD7 SPTB SREBF2 SRFBP1 SRL SRPK3 SSBP1 ST3GAL1 ST3GAL6 ST6GAL1 ST6GALNAC1 ST8SIA2 ST8SIA6 STAG3 STARD4 STARD7 STAU2 STBD1 STC1 STK33 STK40 STN1 STOML1 STOML2 STOX1 STOX2 STRAP STRIP2 STRN STXBP6 SUCLA2 SUCLG1 SUN2 SUSD4 SYN1 SYNDIG1 SYNGR1 SYNM SYNPO2L SYPL2 SYT1 SYT13 SYT7 TACC2 TACO1 TAF7 TANC1 TAPT1 TAS2R14 TASL TAX1BP1 TBC1D4 TBX5 TCAP TCEA3 TCEAL5 TCF15 TCP1 TCP10L TDRD9 TECRL TECTA TENM2 TESC TF TFPI2 TFRC TGFBR3L TGM1 THAP11 THAP9 THEM6 THOC7 THSD4 TIMM10 TIMM17A TIMM17B TIMM21 TIMM22 TIMM44 TIMM50 TIMM8B TIMMDC1 TIMP3 TIMP4 TINAGL1 TINCR TIRAP TKTL1 TLCD4 TLR10 TM2D3 TM7SF2 TMED1 TMED5 TMED7 TMEM106B TMEM116 TMEM120A TMEM126A TMEM134 TMEM154 TMEM156 TMEM158 TMEM164 TMEM17 TMEM178B TMEM182 TMEM200C TMEM223 TMEM236 TMEM245 TMEM38A TMEM38B TMEM40 TMEM63B TMEM65 TMEM67 TMEM70 TMEM88 TMEM9B TMLHE TMOD1 TMPPE TMT1B TMTC1 TMX4 TNFRSF10C TNFRSF12A TNFSF9 TNNI1 TNNI3 TNNI3K TNXB TOB1 TOGARAM2 TOM1L2 TP53INP2 TP63 TPD52L1 TPPP TPSAB1 TRAP1 TRDN TREM1 TRIB1 TRIM54 TRIM55 TRIM58 TRIM63 TRIM7 TRIM72 TRMT2B TRMT9B TRPT1 TRUB2 TSEN2 TSGA10 TSLP TSNARE1 TSPAN31 TSPAN7 TSPAN9 TSPYL4 TSR1 TST TTC1 TTC19 TTC34 TTC39A TTC4 TTLL11 TTYH1 TUBA3D TUBA3E TUBA8 TUBB1 TUBB4B TUBG1 TXK TXLNB TXNDC15 TXNDC17 TXNDC9 TYRP1 TYW1B UBA3 UBAC1 UBE2B UBE2G1 UBE2M UBE2QL1 UBE3C UBL4A UBQLN1 UBR3 UCHL5 UCP3 UGP2 UGT2B4 UHRF1 UNC13B UNC45B UNC5CL UQCC2 UQCC5 UQCRC1 UQCRC2 UQCRFS1 UQCRHL URB2 USO1 USP13 USP19 USP2 USP28 USP49 USP5 USP53 UTS2B VANGL1 VAT1L VBP1 VCL VDAC1 VDAC2 VDAC3 VEGFA VEGFD VIP VIPR2 VLDLR VPS13D VPS37A VPS45 VSNL1 VTA1 VTN VWC2 VXN WBP4 WDR12 WDR33 WDR37 WDR62 WDR77 WFDC2 WFS1 WNK2 WNT5A WNT6 WNT9B XIRP1 XK XKR9 XPR1 XRCC2 XRCC6 YBX3 ZBTB16 ZBTB38 ZBTB43 ZC2HC1C ZC3H11B ZCCHC18 ZDHHC11 ZDHHC11B ZDHHC21 ZDHHC23 ZFR ZHX2 ZMYND8 ZNF106 ZNF124 ZNF14 ZNF154 ZNF165 ZNF17 ZNF174 ZNF19 ZNF215 ZNF222 ZNF226 ZNF233 ZNF385B ZNF418 ZNF431 ZNF440 ZNF460 ZNF485 ZNF536 ZNF543 ZNF585A ZNF594 ZNF622 ZNF630 ZNF713 ZNF727 ZNF738 ZNF770 ZNF772 ZNF778 ZNF91 ZNG1B ZP1 ZSCAN1 ZSCAN16 ZSCAN5A ZXDA ZXDB ZYG11B
Column: 41467_2025_62593_MOESM4_ESM.xlsx-DEGs_in_fibrosis_region-IZ1_nonfib

Genes (1252): AARD ABAT ABCB4 ABCB5 ABCC12 ABCC6 ABCC8 ABCD2 ABO ABRA ABTB3 ACACB ACAD10 ACADM ACAP1 ACE2 ACO2 ACOX2 ACSBG1 ACSS3 ACTR3C ADAM11 ADAM21 ADAM23 ADAM28 ADAMDEC1 ADAMTS17 ADAMTS19 ADAMTS3 ADAMTSL5 ADCY5 ADM5 ADORA1 ADPRHL1 ADRA1A ADRA1B ADRA2A ADRB1 ADSS1 AFF3 AFP AGAP2 AK8 AKTIP ALAS1 ALDH1L1 ALDH5A1 ALDOC ALG10B ALG11 ALPK2 ALPK3 ALS2 AMER1 AMIGO1 AMY2B ANK1 ANK3 ANKRD18A ANKRD2 ANKRD34B ANKRD9 ANO5 AP1S3 AP4M1 APBB1 APLF APOA1 APOB APOBEC2 APOLD1 APOM AQP11 AQP7 AR ARC ARFGEF3 ARG1 ARHGAP15 ARHGAP20 ARHGEF28 ARHGEF3 ARHGEF33 ARL17B ARMCX5-GPRASP2 ARSL ART3 ARVCF ASB10 ASB11 ASB15 ASB2 ASF1A ASIC3 ASIP ASPG ASPRV1 ASTN1 ASXL3 ATF7IP2 ATG10 ATP1A3 ATP5MGL ATP6V1C2 ATP7B ATP8A2 ATPAF1 ATRIP AUH AVPR1A AVPR2 AZGP1 AZU1 B3GALT2 B4GALNT3 B4GALT4 B9D2 BAIAP2L1 BAIAP3 BATF2 BCAS4 BCDIN3D BCO2 BCS1L BDNF BEND3 BEX1 BICRA BMP7 BMPR1B BRICD5 BRSK2 BSN BTBD8 BTBD9 BTNL9 C10orf143 C11orf21 C12orf60 C14orf180 C16orf46 C16orf54 C19orf81 C1GALT1C1L C1QTNF9 C1orf105 C1orf226 C1orf52 C20orf202 C20orf204 C2CD4C C2orf66 C4orf36 C5AR2 C5orf46 C5orf58 C6orf163 C8orf88 CA14 CA4 CA5B CA8 CACNA2D2 CACNB2 CADM1 CADM2 CADPS CAMK2B CAMK4 CAMKMT CAP2 CARF CARNS1 CASKIN1 CASTOR2 CASZ1 CAV3 CAVIN2 CBLN3 CBX2 CCDC110 CCDC154 CCDC17 CCDC181 CCDC183 CCDC24 CCDC30 CCDC85A CCL26 CCL5 CCM2L CCNJL CCSER1 CCT6B CD177 CD247 CD27 CD274 CD300LG CD3D CD6 CD8B CDC42EP3 CDH13 CDH15 CDH2 CDH26 CDIN1 CDK11B CDKL3 CDNF CDS1 CEACAM1 CEACAM19 CEACAM8 CEBPE CELSR2 CENATAC CEP19 CEP43 CEP70 CEP76 CEP85L CES2 CES4A CFAP184 CFAP263 CFAP418 CFAP45 CFAP58 CHGB CHODL CHRM2 CHRNA10 CHRNE CHST7 CHST9 CIART CIB2 CIMAP3 CISH CITED4 CKB CLDND2 CLGN CLIC5 CLIC6 CLIP4 CLYBL CMTM2 CNFN CNKSR1 CNTNAP2 CNTNAP3 COBL COL10A1 COL11A2 COL19A1 COL23A1 COL4A5 COL4A6 COL9A1 COLQ COMTD1 COQ10A COQ7 COQ8A CORIN CORO6 COX4I2 COXFA4L3 CPLANE2 CPNE4 CPNE5 CPT1B CPTP CRACDL CRACR2B CREB3L4 CRY2 CRYM CSDC2 CSMD2 CTF1 CTNNA3 CTNNAL1 CXADR CXCR2 CYP21A2 CYP2J2 CYP39A1 CYP46A1 CYP4F12 CYP4F3 CYSLTR2 CYTL1 DAB1 DACH1 DAND5 DAPK2 DBF4B DBNDD2 DDN DDX28 DEFA4 DENND5B DGCR6 DGKB DGKI DHRS7C DIPK1C DIPK2B DIRAS1 DISP2 DKK3 DLG4 DMC1 DMKN DMRTA1 DMTN DNA2 DNAAF11 DNAAF4 DNAAF8 DNAI4 DNAJC5B DND1 DNLZ DOCK6 DOK7 DPF3 DPH5 DPY19L2 DPYSL4 DRC12 DRC3 DSG2 DSP DTNA DUSP4 DUSP8 DYNC1I1 ECH1 ECHDC2 EEF1A2 EFCC1 EFNA5 EGFLAM EGLN3 EID3 EIF1AY EIF3CL ELAPOR1 ELAVL3 ELFN1 ELL3 ELMOD1 ENAM ENO3 ENTPD2 ENTREP1 EOLA1 EPB41L4B EPHB1 EPHX3 EPHX4 EPN3 EPS8L1 ERBB4 EREG ESM1 ESRRG ETFDH ETNPPL ETV1 ETV7 EVC2 EXOC6B EXPH5 EXTL1 EYA1 EZH1 F2RL1 F5 FABP2 FADS3 FAM110C FAM117B FAM131B FAM169A FAM184A FAM184B FAM185A FAM220A FAM227A FAM227B FAM228A FAM47E FAM81B FANCB FASTKD1 FASTKD2 FBXO40 FBXW7 FERMT1 FFAR4 FGF10 FGF11 FGF12 FGFBP3 FHIP1A FHIP1B FHL2 FHOD3 FIGN FITM1 FITM2 FLRT1 FLT3 FLYWCH2 FMO2 FMO3 FOSB FOXO3B FOXO4 FRMD3 FRS3 FRY FSBP FXR2 FYB2 GABBR2 GABRA4 GABRB3 GABRE GALNT16 GALNT17 GAN GARIN1A GARNL3 GATA3 GATA4 GATA6 GATD3 GBP5 GCAT GCFC2 GCKR GCOM1 GDF10 GDF7 GDPD1 GFAP GFOD1 GJA1 GKAP1 GLIPR1L2 GLYATL2 GMEB2 GNAO1 GNB3 GOLGA6L4 GOLGA6L9 GOLGA8O GOT1 GOT2 GPD1 GPD1L GPLD1 GPM6A GPR135 GPR137C GPR157 GPR19 GPR20 GPR27 GPR82 GPR85 GPRASP1 GPRC5A GPRIN1 GPT GRHL1 GRIN3A GRIP2 GRK4 GSC GTF2H2 GUCA1C GUCY1A2 GYS1 GZMA GZMK H1-2 H2AC11 H2BC21 H3C2 H4C5 HACD1 HAND1 HAND2 HBQ1 HCN3 HDAC11 HDIP1 HES2 HHATL HIF3A HIGD1B HJV HLF HMGA2 HOGA1 HOMER2 HOMEZ HOOK1 HOXA3 HOXA4 HOXA5 HPDL HPN HPR HROB HS6ST3 HSPA1B HSPA1L HSPA2 HSPB2 HSPB3 HSPB8 HYDIN HYPK ICA1 ICAM4 IGF2 IGFBP2 IGIP IGSF5 IKZF2 IL12A IL12RB2 IL1RAPL1 IMPA2 INHBB INSYN1 IP6K3 IQCC IQCJ-SCHIP1 IRX3 IRX5 IRX6 ITGA7 ITGB1BP2 ITGB6 ITPKA IVD JPH1 JPH2 JUP KANK1 KANK3 KATNIP KBTBD12 KBTBD13 KBTBD8 KCNA4 KCNA7 KCNC3 KCNC4 KCNE1 KCNE5 KCNH2 KCNIP2 KCNJ11 KCNJ12 KCNJ2 KCNJ3 KCNJ4 KCNMB4 KCNN2 KCNQ2 KCP KCTD11 KDR KHDC1 KIAA1210 KIAA1549L KIAA1958 KIF19 KIF24 KIF25 KIFC2 KIT KLC4 KLF15 KLHDC9 KLHL27 KLHL3 KLHL41 KLK1 KLKB1 KLLN KLRB1 KRABD1 KRABD2 KRT18 KRT8 KY L3MBTL1 LAMA1 LARGE1 LARGE2 LCN12 LDHD LEAP2 LETM2 LIMCH1 LMO7 LMOD2 LMOD3 LNP1 LOXL4 LPAR3 LPL LRATD1 LRFN1 LRIG1 LRP2BP LRRC2 LRRC37A LRRC38 LRRC39 LRRC49 LRRC7 LRRC73 LRRFIP2 LSMEM1 LSMEM2 LY6G5C LY6H LY9 LYLDT1 LYNX1 LYPD3 LYPLAL1 LYRM7 LZTS1 MACC1 MACROD2 MAFK MAMDC4 MANEAL MAOB MAP1LC3B2 MAP2 MAP3K9 MAP6D1 MAPK4 MAPK8IP2 MARK1 MARVELD2 MASP1 MAST4 MATCAP2 MATN3 MBNL3 MBOAT2 MCCC1 MCRIP2 MCU MEFV METTL25 MGAT3 MGAT4C MISFA MLF1 MLIP MLPH MLYCD MMP15 MMP25 MOCS2 MPC1 MPIG6B MRNIP MSANTD2 MSI2 MSS51 MST1R MT3 MTMR3 MTRF1 MTUS1 MTUS2 MUC3A MYADML2 MYBPC1 MYH14 MYH3 MYH7B MYL7 MYLK3 MYO18B MYO1H MYO5B MYO5C MYO7B MYOM1 MYOM2 MYOM3 MYOZ3 MYPN MYZAP N4BP3 NANOS3 NAP1L2 NAP1L3 NBPF11 NBPF15 NCAM1 NCKAP5L NDNF NDRG4 NDUFS1 NEB NEK11 NFS1 NHS NINL NIPSNAP3B NKX2-5 NLGN3 NME5 NMNAT3 NNT NOAZFP NOL3 NOXA1 NPAS3 NPIPB4 NPM2 NPPA NR5A2 NR6A1 NRAP NRF1 NRG2 NRL NRN1L NRTN NSUN6 NSUN7 NUAK2 NUDT10 NUDT17 NUDT8 NUF2 OAZ3 OBSCN OBSL1 OGDHL OPCML OPLAH OPRL1 ORC1 OSGIN1 OVGP1 OXCT1 P2RX3 P2RX5 PACSIN1 PACSIN3 PADI2 PAIP2B PAK6 PAN2 PAQR9 PARD6A PATJ PCCB PCDHB10 PCDHB13 PCDHB3 PCDHB6 PCDHB9 PCDHGA2 PCDHGB6 PCP4 PCSK4 PDE10A PDE1C PDE3A PDE4C PDE6G PDE7A PDK2 PDP1 PEAK3 PEBP4 PERM1 PERP PEX1 PFKM PGA5 PGAM2 PGAP4 PHACTR1 PHACTR3 PHKA1 PHOSPHO1 PIERCE1 PIERCE2 PIH1D2 PIK3CB PITPNM2 PITX3 PKIA PKP2 PLA1A PLAAT1 PLAAT3 PLAG1 PLCB4 PLCL1 PLD2 PLEKHM3 PLIN4 PLIN5 PLK2 PLPP2 PLPP7 PNCK PNMA6A PNMT PODXL2 POF1B POLB POLN POMZP3 POPDC1 POPDC3 PPFIA4 PPIL6 PPM1K PPP1R13B PPP1R13L PPP1R14C PPP1R16A PPP1R1A PPP1R3A PPP1R3F PPP1R3G PPP2R3B PPT2 PPTC7 PRDM8 PRH1 PRICKLE3 PRIM1 PRIMA1 PRKAA2 PRKN PROB1 PROX1 PRRG3 PRTN3 PSTK PTCHD4 PTDSS1 PTGDR PTGDR2 PTGER1 PTGER3 PTGES3L PTGR3 PTPN3 PTPN4 PTPN5 PTPRR PWWP3B PXDNL PYGM PYROXD2 QPCTL RAB3A RAB3IP RAD54L2 RAG1 RALYL RANBP17 RAP1GAP2 RAPGEF3 RAPGEF4 RAPSN RASD2 RASGEF1C RASL11B RBFOX1 RBKS RBM12B RBM20 RBM24 RD3L RDH13 REM1 REP15 REPS1 RETREG1 RFESD RGN RGPD8 RGR RGS7BP RGS9 RHBDL1 RHBDL2 RHEBL1 RHOBTB2 RIIAD1 RLN1 RMDN2 RND2 RNF123 RNF128 RNF150 RNF157 RNF175 RNF207 RNF227 RNF43 RORB RORC RRAD RSAD2 RSKR RTKN2 SAMD10 SAMTOR SBK1 SCHIP1 SCIN SCN2B SCN4A SCN4B SCNN1D SCUBE3 SDHAF4 SDHB SEC31B SEL1L2 SEMA4D SEMA6A SEMA6D SERF1A SEZ6L SFN SGCA SGCD SGCG SGSM1 SH3BGR SH3RF2 SHBG SHISA9 SHISAL1 SIPA1L2 SIRPB2 SIRT5 SIT1 SKAP1 SLAIN1 SLC12A5 SLC14A1 SLC16A7 SLC17A7 SLC20A2 SLC22A5 SLC23A3 SLC25A10 SLC25A12 SLC25A23 SLC25A34 SLC25A35 SLC26A4 SLC26A9 SLC27A6 SLC29A2 SLC2A1 SLC2A11 SLC2A12 SLC2A4 SLC30A3 SLC35F2 SLC38A1 SLC38A11 SLC38A3 SLC41A1 SLC4A3 SLC5A1 SLC6A8 SLC9A5 SLCO3A1 SLCO4C1 SLCO5A1 SLITRK6 SLN SLPI SMCO1 SMIM1 SMIM10L2A SMIM10L2B SMIM17 SMIM5 SMPX SMTNL2 SMYD1 SMYD2 SNRPN SNTA1 SNX22 SNX32 SORBS1 SORBS2 SOX11 SOX6 SP4 SP5 SPACA9 SPAG8 SPATA2L SPATA9 SPATC1L SPDYE16 SPHKAP SPIRE2 SPMIP1 SPTB SPX SRCIN1 SRGAP2B SRL SRRM4 SRSF12 SRXN1 ST3GAL6 ST6GALNAC1 ST8SIA5 STAG3 STAU2 STBD1 STC2 STOX1 STRIT1 STX1B STXBP6 SUCLA2 SVOP SYCP2L SYNM SYNPO2L SYT13 SYT15 SYTL1 TACC2 TAF1A TAF8 TANC1 TAPT1 TATDN3 TBC1D32 TBX3 TBX5 TCAF2 TCF15 TCP10L TDO2 TDRD6 TECRL TECTA TEKT3 TEKT4 TENM2 TESC TEX29 TFAP4 TFB1M TFCP2L1 TGFB2 TGFBR3L THAP9 THPO THRB TIMP4 TIPE1 TJP1 TKTL1 TLE6 TLL2 TM6SF2 TM7SF2 TMC7 TMEM100 TMEM116 TMEM117 TMEM139 TMEM143 TMEM163 TMEM17 TMEM178B TMEM182 TMEM191B TMEM200C TMEM237 TMEM240 TMEM245 TMEM25 TMEM38B TMEM52 TMEM67 TMEM68 TMIE TMOD1 TNFRSF17 TNNI1 TNNI3K TNNT1 TNNT3 TOGARAM2 TOM1L2 TOP6BL TP63 TPD52 TPD52L1 TPO TPPP3 TREML1 TRIM16 TRIM54 TRIM55 TRIM63 TRIM73 TRMT9B TRPA1 TRPC4 TSKS TSKU TSLP TSNARE1 TSNAXIP1 TSPAN1 TSPAN32 TSPYL2 TTC39A TUB TUBA3D TUBA3E TUBA4A TUBA8 TUBB4A TUBD1 TVP23A TXLNB TYRP1 UBE2L5 UBE2QL1 UCP3 UGT2B4 UNC45B USHBP1 USP13 USP18 USP30 USP37 VEPH1 VIP VLDLR VSTM2L VTN VWA8 VWC2 WDPCP WDSUB1 WIPF3 WNK2 WNT3 XKR6 ZAP70 ZBTB46 ZBTB49 ZCCHC18 ZCWPW2 ZDHHC11B ZFHX2 ZFP37 ZMYND8 ZNF138 ZNF181 ZNF182 ZNF20 ZNF211 ZNF223 ZNF225 ZNF227 ZNF233 ZNF257 ZNF273 ZNF285 ZNF287 ZNF300 ZNF324B ZNF341 ZNF365 ZNF383 ZNF404 ZNF433 ZNF449 ZNF454 ZNF461 ZNF501 ZNF528 ZNF530 ZNF536 ZNF541 ZNF546 ZNF554 ZNF566 ZNF577 ZNF584 ZNF625 ZNF629 ZNF684 ZNF699 ZNF701 ZNF709 ZNF724 ZNF728 ZNF737 ZNF740 ZNF763 ZNF772 ZNF782 ZNF793 ZNF804A ZNF805 ZNF821 ZNF860 ZNG1E ZSCAN16 ZSCAN22 ZSCAN5A ZSCAN9 ZXDA
Column: 41467_2025_62593_MOESM4_ESM.xlsx-DEGs_in_fibrosis_region-IZ2_nonfib

Paper: PMC12325965 (part 4 of 7)
